Source: Rummagene, which extracts columns of genes from supplementary tables. Genes are given as human symbols even where the study used another organism, and not in the table's order.

Genes (7): KCNQ1 KCNE1 RXFP3 KCNH2 RXFP4 RXFP2 RXFP1
Column: pt4c00354_si_001.pdf-4-RXFP3

Paper: PMC11833732
